Paper: PMC5656573
Source: Rummagene, which extracts columns of genes from supplementary tables. Genes are given as human symbols even where the study used another organism, and not in the table's order.

Column: 41598_2017_14451_MOESM6_ESM.xlsx-Supplementary_Table_5-Unnamed_0
Caption: 169 downregulated lncRNAs in TNF-α-dPDLSCs compared to dPDLSCs (Fig. 4d, Supplementary Table 3). Overall, 6**5**  Supplementary Table 5
Genes (351): RAC3, CHMP1B, PTGDS, PMEPA1, TRNP1, CXCL5, PTGES, EHD1, MGLL, ABTB2, H4C8, EVA1A, COL4A1, KIFC1, SNCAIP, XPNPEP3, ACTG2, CPE, WNT4, SMOC1, CEP55, AKR1C1, CSGALNACT1, ROR2, DHRS3, FOSL1, ENTPD1, H6PD, BDNF, WNT5A, SAMD5, VEGFA, NR4A2, HMGA1, UHRF1, IGFBP5, RASSF2, PIP, SCARA5, HSD11B1, ARMCX2, CKAP2, HLA-A, TRANK1, HLA-B, LBP, CENPW, SLC26A2, CXCL12, UBE2T, RASD1, DIRAS3, HMGB2, SMAGP, COL15A1, EMID1, CFB, TCF19, CDCA3, PTTG1, TGFB2, HMGB3, SAMD11, ASL, LGALS1, IDO1, NME1, ZNF385A, TBX3, TACC3, ARHGAP33, ANXA1, ITGB8, GPX3, CSPG4, CENPN, TFPI2, CD74, FAM110B, ADGRG1, ADGRD1, DIO2, RDH10, FAM20A, GAS6, NES, TGFBI, CDK1, FBN1, NR1D1, ETV5, PLP2, MYBL2, COL18A1, COL8A1, PAPLN, THBS2, TUBA1B, PF4V1, HAPLN3, SRPX2, GPM6B, SLC19A3, ODC1, PRC1, TNFAIP3, S100A16, KYNU, GABARAPL1, VIM, GK, IL11, GALNT15, NRCAM, TK1, SLC23A2, THBS1, MMP3, MT1M, TNFRSF12A, NDNF, VEPH1, H2AC18, AKAP12, MFGE8, RHOU, CPM, KSR1, IL32, KANK4, FLRT2, CXCL6, CRABP2, RIPOR3, DAAM2, SFRP2, ENC1, DBNDD2, PENK, SPRY2, PTPRG, G0S2, OMD, RDH5, SMIM43, PTPRD, EMP1, RORB, BOLA3, SLC1A3, ASPN, TIMP3, TYMS, PCSK2, HSPB3, OSMR, C11orf96, PLPP1, WDR86, HSPG2, TMEM132A, MT1E, TMEM100, TCIM, MND1, CAV1, ZWINT, HLA-F, ALDH1A3, PI15, NT5E, SORBS2, DUSP16, HS6ST1, RGS2, MASP1, CHST2, NTN1, CDCA5, MCC, BCAS4, MMP13, ZNF503, MICALL2, GAS1, CKS1B, CDC20, UBD, SST, ALCAM, IRS1, CAVIN3, OSBPL10, MMP1, ST3GAL1, FAT4, NID1, HAS1, STMN1, PIMREG, NCAPG, KCNIP3, RPL22L1, BEX1, LRP1, CKB, CH25H, DUSP6, FOXC2, ID3, SPC24, SCD, VWA5A, ADIRF, CRIP2, UBE2C, CNN1, FGF5, SERPINE1, SLC2A13, TTC28, CTNNB1, PPP1R14B, ADGRL2, RGS5, MMP2, PBK, RRM2, ACSL4, CENPM, GOLGA8N, SULF2, CDH11, CUL4B, CORO6, TUBA1A, PDE4D, CRIP1, BIRC5, MZT2A, SLC30A1, KIF26B, ZNF385D, DLGAP5, BMPER, C1RL, CXCL3, FOXF2, SLC16A4, BOLA2B, CENPA, CTSH, RERG, NID2, ADGRA3, MT2A, RNASEH2A, ZNF521, JUP, EDNRB, SEMA4D, BDKRB2, CA12, BCL2L11, HMMR, LY6K, C1S, STAT4, SGK1, EHF, RPL39L, IGFBP6, CREG1, S100A10, APOC1, CCDC69, ORC6, LAMA2, VCAN, IGFBP2, PTX3, IL13RA2, TWIST1, GNAL, DOCK4, UBE2S, TUBA1C, PYCR1, CTSS, MAGI1, ROBO1, POLR2A, SLC14A1, CRISPLD2, CAPG, PTGS2, HMGA2, SHCBP1, AURKB, KCNMA1, TMSB4X, DGKI, FAM20C, SRRM2, AREG, ARHGAP22, MZT2B, KREMEN1, CLEC3B, NPR3, MYC, LSAMP, CCNB1, PSG5, CXCL2, CTSC, COL4A2, ANXA2, CYSTM1, WNT16, JPT1, COL4A4, LGR4, MXRA5, C2, FNDC1, MAD2L1, PCLAF, NUSAP1, COPZ2, ZFAT, ITGA10, HTRA3, SKIL, CPXM1, PAPPA, C12orf75, TTK, CDKN3, SPON1, SLPI, ALDH2, PRR11, TAGLN, WNT2, CSF1, CCL8, PPARGC1A, CPZ, MCUB, CKS2

Column: 41598_2017_14451_MOESM8_ESM.xlsx-S6A-mRNA
Caption: of each lncRNA-mRNA ceRNA pair to evaluate its miRNA-mediated strength. A Pearson correlation of 0.**7**  Supplementary Table 7
Genes (214): HSD11B1, FST, GPR68, ABCA8, RGS12, TCTN3, SHROOM3, ENPP1, ATP2B4, CMTM8, CARD19, SLC2A10, PLPP1, LRRN4CL, ZFP36L2, KREMEN1, LGR4, GAS1, GADD45B, VWA5A, CLEC3B, CDKN2A, ACTG2, FPR1, MAOA, NANOS1, GUK1, DHRS3, FOSL1, TRAPPC5, ENC1, MKI67, VEGFA, ESYT1, PER1, GALNT15, JUNB, DBF4B, PGF, FOXC2, APOC1, CIT, SGK1, FGF10, SMTN, CSPG4, KRT19, SLC4A4, OLFML2A, NRCAM, COL8A2, ROMO1, BLOC1S5, INCENP, LUM, FBLN1, RAMP1, STON1, NME4, TWIST2, ENTPD1, CXCL6, IQGAP3, DEPDC5, COL13A1, SPON1, GPX3, MT1M, NPTX1, ASXL2, GDNF, ZBTB16, IGFBP2, TSPAN18, CPZ, PDLIM2, SYNJ2, IL32, GK, IL11RA, NTN1, SYNPO2, AK5, NLRP10, ITPR1, IL1R1, WDR62, ASPN, HCFC1R1, NTM, SLC27A6, HLA-F, TUBB3, ROR2, IGFBP5, OSBPL5, ANGPTL2, ITGA10, PPARGC1A, ARHGAP28, RPL35, KNL1, OCEL1, TGM2, SRRM2, TNFSF10, CCDC69, CPEB1, KIF18B, CHI3L2, FYN, EFEMP1, HEBP2, A1BG, IGFBP3, MSX1, CEMIP, DOK1, CORO6, ACSS1, MMP13, COL3A1, CDKL1, RDH5, RASA1, TMEM132A, LOXL1, ARHGEF19, TIPARP, DNMT1, DEPP1, AMT, P4HA3, GOLGA8A, ACE, CORIN, TSC22D3, HAPLN3, AREG, VIT, ROBO1, RASL10B, CFH, PTGDS, SFRP1, CDCA8, CKAP2L, IFIT1, TMEM100, BCL6, WDR86, RUNX2, ADAMTS2, HBEGF, SLC19A3, CITED4, FOXM1, SNAP25, TFPI2, ESM1, PAFAH1B3, GCHFR, FOLR3, PKMYT1, VMO1, LIG1, PRR7, EZH2, FKBP4, BDKRB2, SPATA18, NRP1, RGS4, DBNDD2, SBSN, EMID1, NAA38, RGMB, C16orf86, KCNIP3, CFTR, BUB1B, KCNMA1, SOX9, SOD2, RPL37, CRIP1, ADAMTS3, PITPNC1, HJURP, GAS6, C11orf96, CHAC1, NBL1, GCNT1, TGFB2, MYO10, TENT5B, MTHFD2, LEPR, RAC3, SERPING1, IL11, ITGA2, DIO2, TMSB4X, MMP19, ANGPT1, PDPN, CSF1, CRABP2, NPM2, SLC39A8, GALNTL6

Column: 41598_2017_14451_MOESM8_ESM.xlsx-S6B-mRNA
Caption: of each lncRNA-mRNA ceRNA pair to evaluate its miRNA-mediated strength. A Pearson correlation of 0.**7**  Supplementary Table 7
Genes (152): PENK, SPON1, BIRC5, TRNP1, RDH5, CLEC3B, BDKRB2, TYMS, SGK1, PMEPA1, HMGA1, HS6ST1, CSGALNACT1, TUBA1A, CA12, IGFBP2, TCF19, MFGE8, PBK, H6PD, CENPA, ROR2, NES, DLGAP5, ENTPD1, MZT2A, PRC1, SRRM2, TNFRSF12A, CRABP2, CORO6, EMID1, SCD, MGLL, HMGB2, CSF1, GAS6, ARHGAP22, ASPN, MASP1, CXCL6, THBS1, CTSH, KYNU, CEP55, KIF26B, CCDC69, GOLGA8N, CPZ, MT1E, ZWINT, MZT2B, EHD1, ARHGAP33, TBX3, PTPRD, ITGA10, CYSTM1, GALNT15, PTGDS, HLA-A, BCL2L11, IGFBP5, GAS1, IL32, CDCA3, VWA5A, BDNF, UBE2S, CXCL3, TMSB4X, MT2A, NCAPG, STMN1, COL4A1, IL11, PRR11, DIO2, LSAMP, CSPG4, MND1, ZFAT, MT1M, HMMR, H4C8, NTN1, UHRF1, GPX3, AKAP12, FOXC2, MMP3, TGFBI, RAC3, TUBA1C, COPZ2, IGFBP6, EVA1A, KREMEN1, RHOU, DAAM2, PAPPA, CRIP1, VEGFA, TACC3, POLR2A, ZNF385D, ACTG2, PYCR1, SAMD11, NRCAM, SPC24, SHCBP1, S100A16, PTGS2, BOLA2B, COL4A2, ALDH1A3, TRANK1, APOC1, CPM, CENPM, C1RL, VCAN, RERG, C2, PPP1R14B, SCARA5, BCAS4, TMEM100, CRIP2, CDCA5, FBN1, OSBPL10, HLA-B, HMGA2, KCNIP3, TGFB2, HSPG2, PLPP1, TTK, OMD, HSD11B1, RIPOR3, DHRS3, HLA-F, TMEM132A, XPNPEP3, ADGRG1, WNT4, MYBL2, COL4A4, CAVIN3

Column: 41598_2017_14451_MOESM5_ESM.xlsx-Supplementary_Table_4-Unnamed_0
Caption: the overlapped, differentially expressed lncRNAs identified from DESeq2 and EdgeR were retained. We identified 21**4**  Supplementary Table 4
Genes (727): FLNC, BOC, KCNMA1, AK5, FAM107A, TMEM100, CD274, FBXO32, COL4A2, TMEM121, ESM1, ADAMTS2, LOXL1, ACKR3, CHST2, TMEM132A, ST6GALNAC6, LAMP3, IL1R1, CRISPLD1, VIT, PAN2, RCN1, CYBRD1, SLC1A5, MT1E, COLEC12, GPC3, TMEM141, STXBP6, PSG5, SLC7A1, SUGCT, BATF, SLC3A2, IGFBP5, BDKRB2, SEMA3C, SAA1, FRMD6, SALL1, LEF1, HCFC1, SFRP4, FIBIN, DYNC1H1, NR1H3, DHRS12, CRABP2, ARL4C, SELENOW, SPOCK1, PNMA2, SH3D19, SLC8A1, GSTA4, POSTN, ZMIZ1, ARL6IP5, ERAP1, OSBPL5, DLC1, MT1M, MXD4, CLEC3B, SLC6A9, STAT1, DOK1, FMO3, MRPL34, RND3, GK5, SLC16A6, MMP13, ADRB2, PTK2B, DCN, PHC2, PENK, SLC39A8, RASL10B, SF3B3, MIA, IRAG1, MKI67, PCDH18, DLX2, APBA2, PAQR5, ANTKMT, NPM2, OLFML2B, FMO1, SLC7A8, BDKRB1, RASL12, PSMB9, ZFPM2, PTGS2, COMMD6, RNF141, RGS18, KCNIP3, YPEL3, ACSS1, SERPING1, IGFBP2, EVI2A, MAOA, FTH1, SORT1, PMAIP1, PDLIM2, ACTG2, LRMDA, TMEM53, AARS1, CDKL1, AMT, ANKRD29, FAM167A, IARS1, HEBP2, LUM, GLI2, BEX3, MGST1, FAM107B, DDIAS, ACVRL1, RGS4, FPR1, FNDC4, KNL1, FLNB, LGR4, RRAS, CYTL1, FOXC2, ASPN, PIP, GLUL, FAT1, MEDAG, CIP2A, LGALS3, BTBD3, CITED4, DNAJB4, SERPINE2, RAMP1, HSD11B1, SHROOM2, SLC27A5, EZH2, PYCARD, ALKBH7, AHRR, WDR62, FAS, MMP19, SMC1A, NCEH1, CIBAR1, ROBO1, CDH13, CXCL3, TRAPPC5, IL32, OXLD1, TMSB4X, CRYAB, DYNC2LI1, NTM, CEBPD, C16orf86, A1BG, SAA2-SAA4, NQO1, PINLYP, PLK1, ESYT1, LYRM9, VWA5A, DEPP1, BGN, RPS2, MYLK, RPL13A, SLC41A1, RABAC1, NLGN1, YARS1, CAPS, ITGB3, SLC38A1, TXNRD1, GAS1, TBXAS1, IL12A, CFTR, ZBTB16, RDH5, DUSP23, WARS1, SPON1, GPX3, PAFAH1B3, MAF, CD24, PLPPR3, SLC7A11, CRIM1, C1orf122, ISM1, COL13A1, MCRIP2, P4HA3, DEPDC5, ENTPD1, CLDN1, CALB2, RNASEH2C, SH3PXD2B, LRRN4CL, PKIG, TPGS1, NTN1, NIBAN1, MATN2, ACADS, PTGDS, LEPR, ABCA8, PEG10, FBXL15, SFRP1, ATP5F1E, NPTX1, NR3C1, PLAAT3, TMEM204, KREMEN1, TMEM256, TMEM176B, LIF, HDAC5, SRRM2, PNRC1, ABCA6, NR1D2, IFIT3, MELTF, RPS3A, VEGFA, FAM162B, IMPA2, KIRREL3, PPP1R14A, WIPI1, ECH1, TGFB2, ADAMTS1, PRUNE2, RGS2, PLOD3, ANKRD35, STON1, NICOL1, CSF1, ARHGEF19, PER1, GPX1, GANAB, IGF2R, ADM2, MYO10, PRR5L, SLC19A3, GLRX, IFI27, CCN4, IFNGR1, KIF23, HAS2, AGRN, MPG, APOD, COL3A1, PTPRF, RPS6KA2, LETMD1, SERF1B, TSC22D3, EPGN, PITPNC1, AJUBA, NETO2, PTX3, PCK2, NFIL3, NMRK1, DHRS3, RAB31, SPRY1, CDC42EP5, NOMO3, SRXN1, KRTAP1-5, MAP1A, PRKDC, ANK2, AMIGO2, NEO1, PER3, FGF2, FBLN1, CYP39A1, CCDC3, IGFBP7, TGFBI, C11orf96, CIT, C1orf198, TNFSF12, KCNJ2, HSPA1B, ASXL2, GPX7, JUNB, RPL26, ZSCAN31, AURKA, FOSL1, GPR37, NRP2, FGF10, TGFB3, WNT2B, C12orf57, TM4SF1, ENO2, KRTAP2-3, GALNTL6, ARHGAP28, SLC44A1, GOLGA8A, FYN, STC2, VMO1, FKBP4, FST, PGF, PTGIS, BAMBI, VEGFC, CHAC1, CMTM3, RPL37, ZFP36L2, PHKA1, ITGA6, PPARG, CIART, CIMAP1B, BCL2A1, HR, VAMP5, COL4A1, XAF1, SYNJ2, TCF7, MEST, HNRNPH1, ACAP3, SELENOH, SMIM1, ROMO1, SMURF2, RALGPS2, OMD, RPL29, EMC1, TPX2, MAP3K8, TIPARP, HBEGF, NECTIN3, MSX1, ANLN, CFD, MCEE, RARRES2, QPRT, PIGH, TPT1, LOXL3, NGF, OSGIN1, MGST2, GPM6B, RGMB, SMTN, SLIT2, FOLR3, INSC, PLK2, PDPN, IGFBP3, ATXN2L, KIF20A, GGT5, GCHFR, IL11RA, CCND3, SULF2, PPARGC1A, MTHFD2, FGF7, JOSD2, IER3, ECM2, CRIP1, CYP7B1, CST3, TFPI2, CMTM8, SOD3, SYNPO2, ITPR1, CPEB1, MMP3, SLPI, DACT1, MFAP2, CSPG4, TSPO, DBF4, ENPP1, NAP1L2, ELN, CDH2, EXT1, CHRNA1, SBSN, TMEM165, SRGN, NPC1, CHRDL2, SCD5, C1QL1, NCAPG, IQGAP3, TYMP, RANGAP1, GAS6, CD9, PALLD, RGS12, ITGA4, SULF1, NRP1, NOMO1, COL8A2, CDKN2A, SMAD3, GALNT15, COL4A5, B3GALT4, MYL3, TCIM, KRT19, AKR1A1, RASA1, ITGA10, TMT1A, CCDC69, ACE, BAALC, SEMA3A, DBF4B, ARF5, CCDC117, CMTM4, TOP2A, RFTN2, TNFSF10, CHI3L2, ADARB1, PTPRN, PTGFR, REC8, CXCL6, SQOR, BDNF, PLPP1, NRG1, GREM2, SDC2, SLC2A10, TMEM176A, SNAI2, CENPF, HIF1A, RHOD, MX1, SHROOM3, FBN1, DPT, S100A4, TGM2, ID4, BOD1L1, MGP, RDH10, STAMBPL1, CYP26B1, ARRDC2, DNMT1, SH2D4A, HLA-F, LMCD1, CORO6, COX7A1, PKMYT1, HJURP, ANGPTL2, CDH6, PTH1R, MPST, STK32B, RASD1, HSPH1, ZBTB47, BLOC1S5, TNFRSF6B, KIT, SOCS1, ENC1, FZD7, TIMP4, NAA38, RGMA, NNMT, IL11, PRR7, NOP53, INCENP, CLIP1, ASPM, WFDC1, CPZ, PODNL1, CFH, EMID1, LEPROT, LRRC17, RPL35, TSPAN9, DTNA, SLC4A4, PRRC2A, TNC, LYPD1, OSTC, SERPINF1, SAMHD1, SGMS2, SPATA18, NLRP10, HYOU1, ITGA2, GUK1, EID3, APCDD1L, BCL6, AREG, PLAU, ATP2B4, CDCA8, SELENOM, PHETA2, PLA2G4A, GSTK1, SOD2, ADAMTS3, COL11A1, OCEL1, ADH1B, OPN3, DBNDD2, ARHGAP11A, HAPLN1, PTGER2, GK, EPS8, RILP, TRAPPC6A, SNAP25, MRGPRF, FOXM1, CTHRC1, C1orf54, TOMM7, APOC1, SLC2A1, CADM1, GPR68, E2F7, SELENOP, SAT1, SOX9, CLMP, SLC27A6, NME4, SAA2, H2AJ, LAMA3, CEMIP, ASS1, VLDLR, ANGPT1, NPR3, TCTN3, RPL27, RGS3, HIPK2, SPON2, APOE, OLFML2A, NRCAM, PFAS, C1QTNF5, S1PR3, TENT5B, GADD45B, EFEMP1, HRCT1, MET, NANOS1, STEAP1, RAC3, TRIM25, FAAP20, CHST7, CNKSR3, TMTC1, CKAP2L, F8A2, EMILIN2, GBA1, ALPL, PSAT1, NME3, PDGFC, TRPA1, SGK1, SLC7A2, CD14, PLAT, PDGFRL, RPL22L1, PLXNA3, GCNT1, A2M, SLC7A5, EVA1B, NLRP1, IFIT1, FBXL5, TWIST2, HSPG2, ASNS, NCAPD2, FKBP5, CANX, CARD19, MOXD1, FRZB, MMP12, PHGDH, BUB1B, LDLRAD3, GDNF, RPL13, VSTM2L, AXL, DMKN, NBL1, TRNP1, PF4V1, CTSK, NDST2, NAV3, H2AC19, PRPF8, HCFC1R1, ADM, TLN1, RNF144A, LIG1, HAPLN3, HSPB3, BBLN, CD44, WDR86, OLFM2, FOXD1, C5AR2, LOXL2, RUNX2, ROR2, TSPAN18, DIO2, DUSP1, TUBB3, EPHB6, KIF18B, CENPE, HSD11B1L, IFITM2, APLP1, TMEM150C, CORIN, NKX3-1, VSIR, MMP16
